Paper: PMC10524735
Source: Rummagene, which extracts columns of genes from supplementary tables. Genes are given as human symbols even where the study used another organism, and not in the table's order.

Column: v1.xml-Table_2-Mapped_gene
Genes (14): TCF7L2, HMGCR, TDRD15, APOE, FTO, LDLR, PITX2, CCND2, PCSK9, APOB, CELSR2, LPA, CDKN2B, HFE
